Source: Rummagene, which extracts columns of genes from supplementary tables. Genes are given as human symbols even where the study used another organism, and not in the table's order.

Genes (5): AFG1L, AFG2A, CIT, CPA1, STC1
Column: foods-14-02017.nxml-Table_1-Mycotoxins

Paper: PMC12192523
